Paper: PMC13583575
Source: Rummagene, which extracts columns of genes from supplementary tables. Genes are given as human symbols even where the study used another organism, and not in the table's order.

Column: mmc1.xlsx-SupT1-Unnamed_2
Genes (104): NFE2L2 CASP8 KMT2D ERCC2 TP53 SPEN MAX RECQL4 ATRX EP300 NF1 SH2B3 BCLAF1 MEN1 FAT2 TSC2 EPPK1 KDM6A ARHGAP35 EP400 NOTCH3 TERT CD36 PTCH1 CREBBP NBN RBM10 TRAF3 AJUBA TET1 ARID5B FBXW7 NOTCH2 PXDNL MGA FAT4 CHD1 SRCAP DNMT3A RASA1 POLE PMS1 STAG2 KMT2B ARID1A FH KMT2C SMARCA2 PIK3R1 SLIT2 FAT1 SETD2 ACTL6A EPHA2 NOTCH1 MLH3 APC2 CDH1 NOTCH4 ZFP36L2 ARID2 SAMD9L BCL11B NSD1 PTEN MEF2C PKD1 CUL4B APC HRAS FOXP1 PTPRT NCOR2 SMAD4 RB1 KEAP1 RXRA STK11 EPHA5 ZFP36L1 AXL RAC1 BCORL1 MITF TDG LZTR1 ZNF750 SRSF2 BCL7A TRAF2 MSH3 PIK3CA FGFR3 ATM CDKN2A CHD2 CBLC FANCI AKT1 BRCA2 ZMYM3 SMARCA4 BAP1 DROSHA

Column: mmc2.xlsx-Feuil1-Table_2_List_of_the_571_gene1_included_in_the_targeted_DNA_sequencing_panel
Genes (48): ALDOA ACVR1B ATR APAF1 AXIN2 AXIN1 AXL ADGRB3 AKT3 ALPK2 AURKA ARAP3 APC2 ACVR2A AKT2 AKT1 AMER1 ARID5B ABCB1 ACVR1 ARID2 ADGRG6 BAP1 ACTL6B AJUBA ASXL2 ATM ABCG2 B2M AGTR2 ARID1A ABI1 AKAP9 ARID1B ARFRP1 ABI2 ACTL6A ABI3 ASXL1 BARD1 ABL1 ARHGAP35 APC AR ATRX ABHD5 ACVR2B ALK

Column: mmc2.xlsx-Feuil1-Unnamed_1
Genes (48): CBLC CCDC107 CBL BTG1 CD28 CD274 CCNE1 BRD9 BCL10 CBFB BCL11A BCORL1 BCL7B CASP8 BCOR CCND2 BRCA1 BCLAF1 CD79B BLM BRAF BTK CBLB CD36 BCL2L12 BCL11B BCL2L1 BRCC3 BCL2 BRK1 CD79A CARD11 CCND1 BMPR2 CCND3 BIRC2 BCL7A CDA BIRC3 BRCA2 BMI1 BCL7C BRD7 BCL6 CALR CD70 BRIP1 CD58

Column: mmc2.xlsx-Feuil1-Unnamed_2
Genes (50): CSNK1A1 CHEK2 CHD9 CDKN2A CHD1 DDX3X CDK4 CTCF CDC27 CDC25C COQ6 CDKN2C CTPS1 CDK8 CRBN CUX1 CTNNA1 CSF3R CHD6 CDK6 CHEK1 CYFIP2 CDH1 DDR2 CYP1A1 CDKN1B DCTD DAXX CSF1R CYP2D6 CUL4B CITED2 CXCR4 CHD8 CYFIP1 CHD2 CTNNB1 CNOT9 CHD4 CREBBP CIC CEBPA CDKN2B CDKN1A CTNND2 CRKL CDK12 CHD3 DCK CIITA

Column: mmc2.xlsx-Feuil1-Unnamed_3
Genes (50): EXT1 FANCL EBF1 EPHA3 ERBB4 EPHA2 ERBIN DPYD EIF1AX EMSY DPF1 DNAJC21 EZH2 FANCG FAS ELANE EP400 DPF3 EXT2 ETV6 ELF3 FANCE EPHA5 DHX15 ETNK1 ERCC2 ESR1 FANCF EGFR EPHB2 EPHA7 ERBB3 DDX41 FANCM FANCI DPF2 FANCD2 FANCC DNMT1 FANCB PRXL2A EPPK1 FANCA DROSHA FADD EP300 DNMT3A ERBB2 EPHB1 DICER1

Column: mmc2.xlsx-Feuil1-Unnamed_4
Genes (48): FGFR2 FRS2 H3-3A FLT4 FUBP1 GATA3 FGF10 H3C2 FOXL2 FSHR GFI1 GNAQ FBXO11 FGF3 H3-3B FBXW7 FAT1 FGFR4 GLI1 FOXA1 H3C3 GATA1 HLA-A GATA2 GNAS FOXO1 FAT4 GSTP1 FGF4 FGFR1 GRIN2A FLT3 H3C14 FOXR2 GATA6 FGF6 H1-5 FAT2 FGFR3 GLI2 GNA13 FOXP1 GNA11 HLA-B FLT1 HLA-C FH FGF19

Column: mmc2.xlsx-Feuil1-Unnamed_5
Genes (47): LZTR1 HOXB13 MAP2K4 KLF2 KMT2C IRF4 HRAS MAP2K1 KDM5C KLF4 IKZF3 LDLRAP1 LEPROTL1 KIT ID3 KMT2B LCK KMT2D ING1 IKZF1 IGF1R MAP2K2 INPP4B IRF2 IL6ST IDH1 KMT2A KANSL1 KBTBD4 JAK1 IRF8 HNF1A JAK3 KDM6A KEAP1 ELP1 IRS2 IDH2 MALT1 KRAS MAP2K7 LYN KLHL6 KDR JAK2 ITPKB IGF2R

Column: mmc2.xlsx-Feuil1-Unnamed_6
Genes (48): MSH2 MLH1 MN1 AFDN MTHFR MYCL MAX MYD88 NF2 MDM4 NF1 MED12 NCKAP1 MED16 MYCN MGA MRE11 MBD4 NCOR1 NAF1 MDM2 MITF MUTYH MYB MECOM MYC NBN MAP3K1 MLH3 MYO3A MAPK1 MST1R NCKAP1L MEF2C MCL1 MPL MFHAS1 MEF2B NCOR2 MET MEN1 MED1 MYOD1 NAV3 MSH6 MSH3 MTOR NFE2L2

Column: mmc2.xlsx-Feuil1-Unnamed_7
Genes (50): NUP93 PAX6 PLCG1 PHF6 NOTCH1 PDGFRB NOTCH4 PAX5 PHF10 NOTCH3 PIK3CA POLR2D PCBP1 NRAS POLE2 NT5C2 PIK3R2 PGR NFKBIE PHGDH PLEKHS1 NUMA1 NQO1 POT1 PHOX2B NOTCH2 POLE NTHL1 PALB2 PDGFRA NR2F2 NSD1 NSD2 PIK3CB PLCB4 NPM1 PPM1D PBRM1 PIK3C2B PLCG2 NUP214 PIM1 PMS2 PIK3R1 PIK3CG PKD1 POLD1 NIPBL PMS1 OTX2

Column: mmc2.xlsx-Feuil1-Unnamed_8
Genes (49): RAD54L RB1 PTCH1 RBBP6 RUNX1 ROS1 PRPF8 RIMS1 RAD51B RAD51 RICTOR RNF169 RAD51C RAD21 RIT1 QKI RHEB PTPRB RPTOR RHOA PPP2R1A RAC1 RECQL4 RAB40A ROBO2 RNF43 RASA1 PPP6C RPL22 RAD50 PXDNL PTPRD PRKCI PRDM1 RBM10 PTEN RPL5 PRKD1 RET PRSS8 PREX2 RAF1 PTPN11 ROBO1 PRIM2 RAD51D PTPRT RASA2 PRKD2

Column: mmc2.xlsx-Feuil1-Unnamed_9
Genes (50): SAMD9L SF3B1 SF3B2 SMAD4 SMARCD3 STAG1 SDHD SMARCD1 SETD2 SOX9 SETBP1 SNCAIP SLC29A1 SETDB1 SMARCC2 SMAD3 RXRA SNX25 SMC1A SPOP SDHC SMARCD2 SMUG1 SH2B3 SS18 SMARCE1 SMARCB1 SMARCC1 SMARCA4 SRSF2 SLC1A2 SARAF SGK1 SLX4 SAMD9 SMAD2 SLC2A9 SDHA SPEN SOX2 SMARCA2 SMO SLIT2 SOX10 SDHB SOCS1 SBDS SRCAP SRP72 SMC3

Column: mmc2.xlsx-Feuil1-Unnamed_10
Genes (49): TGFBR2 TRAF2 STAT5B TRRAP VHL STAT3 U2AF1 TBL1XR1 U2AF2 TRAF3 TENT5C TERT TCF3 TSC1 TP73 THSD7B STAT6 TET2 SUZ12 SYF2 STAG2 TAF1 TBX3 TLR4 TNF TBR1 THBS1 STMN2 TCF7L2 STK11 TP53BP1 TAF1L TNFRSF14 TBC1D12 TP53 TCF4 UBE2K WASF1 WAS VEGFA TET1 SUFU TDG UBR5 TNFAIP3 THAP12 TCF12 TET3 TSC2

Column: mmc2.xlsx-Feuil1-Unnamed_11
Genes (21): WDR74 ZNF750 ZFP36L2 XRCC2 WASF2 ZRSR2 XPO1 ZIC1 XRCC3 ZMYM3 ZFP36L1 ZMYM4 WASF3 ZFHX3 XRCC1 ZNF471 ZNF143 ZNF292 WT1 ZDHHC19 WRN
